Paper: PMC10804981
Source: Rummagene, which extracts columns of genes from supplementary tables. Genes are given as human symbols even where the study used another organism, and not in the table's order.

Column: jvi.01599-23.nxml-TABLE_1-Protein_name
Genes (10): RAB1B NIBAN3 PSMC5 ZNF483 SLC22A5 RPS7 ILK CAP1 VIPR1 SNX32
